Paper: PMC6278720
Gene lists read by software from the paper's tables and supplementary files (Rummagene). Names were converted to human gene symbols, whatever the organism studied; row order is not kept.

Column: fphys-09-01659.nxml--Source_1
Caption: We have constructed a logical regulatory network model (Figure **2**)  Interactions in the macrophage polarization networkNF-κBPPARgSTAT6JMJD3STAT3IRF3ERKKLF4SOCS1IRF4IFNb
Genes (7): IRF3, IRF4, KDM6B, KLF4, SOCS1, STAT3, STAT6
